Paper: PMC9997483
Source: Rummagene, which extracts columns of genes from supplementary tables. Genes are given as human symbols even where the study used another organism, and not in the table's order.

Column: nihms-1873782.nxml--Target
Caption: degrees of freedom, and p-values for significant main effects and interactions are provided in **Table 2**  Two-Way ANOVA Outputs for 21d Abstinence + Cue-Induced Seeking NAc core Cytokine, Chemokine, and Growth Factor ExpressionEotaxinIFNγIL-13IL-4VEGFGM-CSFCXCL5CXCL2IL-6
Genes (7): CXCL2, CXCL5, IFNA1, IL13, IL4, IL6, VEGFA
